Gene lists read by software from the paper's tables and supplementary files (Rummagene). Names were converted to human gene symbols, whatever the organism studied; row order is not kept.

Genes (104): PRPF31 ZNF780A SCG2 TNFAIP2 SLC44A3 DPT LAMC2 CEACAM21 FANCD2OS C1orf159 LMO7 ERAP2 PCDH17 ECE2 C20orf141 TFAP2C CAVIN2 SPRED3 FKRP IL17C C3 CARMIL1 OSM CADPS2 CIMAP1A ZGLP1 SFRP4 COL12A1 PERM1 ZNF827 ZKSCAN1 CYP2A13 SLPI IZUMO2 TMEFF2 BTN3A2 SLIT2 HOXD9 MEGF6 FAM194C PITHD1 NXF3 NPAS4 SFTPB MYO19 ROR1 FGF7 ZNF667 SHPRH ETV4 UBA6 DDN ITM2A SPSB4 TBC1D5 SYNJ2BP CXCR6 PLEKHG1 ZNF510 ZNF365 ERFE CHMP4C SZT2 FST SFRP2 RASA4 FXYD2 F3 CXCL12 TAFA5 TUBB4A TMEM204 POMC IL36RN PTGDR CGNL1 LHB SLC25A48 DMP1 EMCN CHRFAM7A FAM186B TMEM18 EFNA3 ZNF385B PRDM10 GAS6 LHX2 CCDC126 SHROOM3 ARSB SH2D5 GUCA2A MAP7 SLAMF9 ZNF551 ZNF232 ZNF565 PMEL ASPDH GPR135 UNC13A TMEM263 ANOS1
Column: 41598_2017_4497_MOESM2_ESM.xls-Sheet1-Gene_Symbol
Caption: lists of differentially expressed genes are given in Supplemental Table I and Supplemental Table **II**  Supplemental Table II

Genes (1565): GUSB KIR2DL1 VEGFC SNTA1 WASHC2C ABCC10 C1QL1 SNW1 USP9Y GSDME SLC46A3 MAGEC2 CNTF NOAZFP PNMA3 CD5 FXYD1 MSX2 SPTB SPINK2 MRPL13 PLCD1 MTMR6 SLCO1A2 SOX17 HEXB VGLL1 HSPB6 RPN1 IL19 TNFAIP8 COPS4 ALPI TCF7L1 PSPH ITGB1BP1 TMEM268 PSORS1C2 CDC123 CD79A COPG1 NAA16 DCAKD PDE11A ANKHD1 LDLR COPS2 PPP1R13B A4GALT CHODL IL36A RNF138 KRAS PTGES3 HCLS1 CYP17A1 GMPR KLK6 PPP1R2 SECISBP2 CSTA KIR2DL2 UBQLN2 VIL1 TOP2B ALAS2 SLPI ZNF430 CAPN9 SACM1L PSEN1 DENND2D APBA1 MARCHF7 ANAPC5 MED28 THSD4 ZCCHC2 EMP1 ENOPH1 SZRD1 AREL1 GBP2 WDR45B PARP4 GOSR1 CACYBP COL1A1 ENTPD4 WTAP EGR2 SMAD9 RNF6 ADGRG1 CLEC2B NXT2 TMEM168 SSX3 PCOLCE2 CYRIA PDPR GOLGA5 PLOD2 PRDM1 TGOLN2 ZKSCAN8 PSMA3 SRRM1 CUL4A NRIP1 RARS1 NGF DMTN HTR3B NOTCH2 CDC42EP2 HMGCS1 TRIM25 DHX29 PRB4 KCNQ4 TINAGL1 CASP4 CASP7 KDM5C STT3A GATC TMEM106B IVNS1ABP MRFAP1L1 AASDHPPT RTN4 CCL25 ADPGK TMEM123 GRINA OARD1 OR5I1 SNAI2 MNDA TRIP4 POMP CLTCL1 SCRT1 RYBP NEB CLDN10 PYGM HOXA2 C5orf22 SLC6A4 ZNF217 GPR173 CREBBP RNASE6 SLC35E2B TIAM1 HROB ASCL3 RABL2A EIF1AY NAGPA SH3GL2 RAB26 RPL10 BACH1 PWP1 KLHL35 CNTNAP2 SEC14L5 NDUFB2 MCUR1 DNAAF1 KIF21B KCNN1 ARPC3 SCNN1B DCC SV2A RAB9A KCNE1 GSAP JCAD ANXA13 CYP3A7-CYP3A51P MYH10 ETFA HMG20A RSPH14 CEMP1 HYAL1 LY6G6C PRKAR2A MED24 EPB41L3 AHR GPR27 GPNMB VEGFA SLC37A1 PIK3CD RAP1A RACGAP1 LTBP2 RECQL TOB1 HOXA5 IBTK CFAP74 AMPD1 MLN NDOR1 CPNE1 MED1 CHD9 MCM3AP DYRK1A FASTKD1 TNC PAPSS2 RPL35 HTR3A ABCC6 PRPH PTDSS1 RNASET2 ITGAV COLQ NT5C2 LUM KPNB1 SIRT5 SYN1 RIN2 MT3 WIPF1 RNF139 DAO ICA1 ARFRP1 KIF3B KIR3DL2 ITIH4 SMYD5 LRP12 IL2RB PRP4K NDUFS4 EIF3D MYOZ1 SUV39H1 SLC23A2 GBE1 EXT2 NUSAP1 LTBP4 YWHAZ OTUD7B PAPPA2 ADD2 NPL PPFIBP2 CLK1 ALDH6A1 RFTN1 ERCC3 ELF1 ARSL SERP1 PFKFB3 SLC8A2 SEC24C FGFR3 FOXN3 LY9 NPC1L1 PRUNE2 CYP26A1 ACADVL SIDT2 RPL14 SDCBP UFC1 PSG9 RPL6 PCDHA3 CRLF2 PSMC6 RNPEP SLC4A3 CTSS TMEM185B SS18L1 DOCK4 LIMK2 TPD52L2 CDC16 PRSS2 REST TMEM59 GLRX2 MSH6 SLBP SLC28A1 FAM193A OSBPL11 BDKRB1 SMAD2 NCR2 FGFBP1 TLK1 SCN2B SMS LAMP2 ITGA9 COX5A OR2H2 HK2 B3GNT4 MZB1 G3BP1 RIMS1 SAR1A FAHD2A SERPINC1 RANBP9 EIF4A1 P3H2 KCTD12 DENND4C VPS28 WDR47 RREB1 ARPP21 SRP19 FANCE GPI RAI14 TUBG2 ADAMTS7 SSX2 RNF111 RUSC1 NEUROD2 PLEKHA4 UGCG TTC3 SYNGR3 SEC11A HSD17B3 LCT MAP1LC3B KCNK2 CLIP1 DNAH3 HNRNPU UPF3A FBXL5 YEATS2 ZFYVE16 KAZALD1 PDCD10 ZNF93 OPRPN TWF1 DLD ZNF638 UBE2E3 WBP1L RHOH STK10 ENO1 KCNS1 LMO3 ARHGEF16 KHDRBS2 VPS4B ZNF12 CYB5R4 MITF SELPLG GPM6B INTS13 DDX11 LAMC1 CPED1 NLGN3 MACROH2A1 RGL1 ATAT1 ELN KCNK3 TRIM3 TH CLASRP NQO2 TBC1D4 UGT1A1 SNRPA1 OPRK1 IL4I1 SLC20A1 N4BP2L2 AP2A2 H3C10 MIF PPP1CC GNL3 HNRNPD BIRC3 IGFBP4 GTF2B PPP2R5A EPB41L4A DHX15 TIMP3 FAM107A NLE1 E2F1 PPP1R2C MCAM MFAP4 ATP5PB MTCH2 PSMA4 AGRN HNRNPM RABGGTB NRIP3 HACD2 CYB5A SLC6A8 GAS6 HPRT1 KIR2DS3 ACADM FGF6 ASIC4 TDP2 GPR25 VEZF1 PLA2G15 AIDA RNF130 SLC2A3 TACSTD2 GRK3 AGXT PCDHB11 SLC12A5 PKM SEC24D LSM14A SALL2 RPS8 ALDH1A1 PDZK1IP1 KLK15 PLIN3 NID1 WDR11 SMN1 RAB25 DUSP10 GAST TDG TNNI3K PTCH2 GUK1 NELFCD MMD RTN3 NPC1 APOM ARHGDIB TNFRSF12A YY1 PRDM12 RPL28 COMMD9 CCDC93 DOC2A PADI3 GPR52 HAND1 TMEM54 SGCA CMTM6 ONECUT2 ACOT13 ECHS1 XPOT CHRM2 PLOD1 MCFD2 CD68 XDH BAIAP3 AFF1 CD14 CSF3R SH2D2A SMCP DEGS1 OR1G1 FSCN3 TM9SF3 CCL1 GOLGA8A DAPP1 SGMS1 IRF8 HCCS OR10C1 LRIT1 RTRAF MIOS PABPC3 ZNF528 ZNF124 CDK6 SH3BP5 DHCR7 GLDC NUPR1 APC2 SOAT2 DYNLL1 CACNA1I NDUFB1 AIRE PRKX MRPL57 GSK3A GPRC5C APBB1 JAK1 ARHGAP6 FBXO11 RCN1 P2RY2 IL6R CSGALNACT2 SUZ12 MCTS1 HNRNPH2 HTR1B CAPZA1 ATP8B2 DDT WDR7 TRPS1 FGF2 SUMO1 C10orf95 SPTBN5 ELOB MYL10 FCGR2C KDELR2 IRF6 CAPZA2 SDC2 ATP5MF AP2M1 PHLDA1 FLI1 CA5B C2CD5 CBX3 PRPF40A CCZ1 HTR4 PNOC OR12D3 ZC3H13 PGAM2 GOLGA6L10 MPC1 PABPC1 RASSF2 COX6C VAPA OLFML2B GRPR COPS5 HEXA KCNAB3 EVI2A ADAM30 GML GGTLC2 KCMF1 MYO1A NSMAF CEP192 LPGAT1 ALDOA GCGR NFE2L2 TMEM140 PSG5 HSD17B4 SLC49A3 ATP6V0A4 GSTM5 NAA38 ALOX5 RB1CC1 TERT C21orf91 ABI1 IRAK3 GLA ZFP36L1 CIDEA SPAG11A UBL5 DPP8 GABARAPL1 UBXN7 CAND1 AP1M2 CXCL8 PNMA1 PPIB SYNDIG1 FAT2 FUT1 JMJD1C RAB7A ZEB2 TCF4 SYT5 MTR FOXJ1 TMEM184C NDUFS3 MSI1 MRPL41 CETN3 BTBD1 BUD31 SUCLG2 GALR2 GFRA3 LRRC47 GABRA1 NPR1 TFF2 RBBP4 UBAC1 TPSG1 PPIG COX7B DENND10 NDUFA5 PC CCNL1 KLHL2 ZNF395 BICRAL ABCC2 CACNA1F HABP2 PMP22 MICAL1 P4HA1 BTF3 FUCA1 KCNMB1 HSPA1L IDH1 IGLL1 ATF1 CCNO BCL10 BUB3 GABRA3 MPP1 MYBPC1 LAMA4 ZNHIT1 CD84 NPEPPS GAGE1 SLC12A6 EEF1B2 GPR135 NMT1 TACR2 OCA2 SLC22A17 FXYD3 IDE SPACA9 SEPHS2 NXPH4 CCNG2 LAMA1 ARL4C EWSR1 TAB1 NOX5 ASB7 DMXL2 SSBP1 LDOC1 WNT2 CCL18 PLEKHG6 UBE2A FN3K TMEM165 ZNF432 FRMD4B PPP1R12B ESRRB DLL3 MST1R ADAMTSL2 TACR3 CYTIP DNAI1 PIGF SDHB CDV3 CSAG2 PTEN IFI16 SQSTM1 EED GCLM GRIN2A ATP5PO SLCO5A1 SPC24 SOX4 AFDN CTBP2 TOPBP1 ADCY7 KRT38 NMRK1 NXPH3 MTARC1 DERA IKBKB CARD14 OXT NT5DC2 ZNF219 RPS3 CA14 PPP2CA ZMYM6 OR10H1 DYNLT1 GRK2 ARHGEF5 ITGB7 UBA6 EDAR DKK4 HNMT C6orf62 MYLK RSBN1 TRIM2 GMFG NDRG1 SORBS3 ATG5 PRPS2 ARID1A MCHR1 LBR C1orf174 FBXO28 ACSM3 UBE2E1 TGFBI PRDM14 RPL11 GALNT11 ACTA2 ATP4A KRT3 STAM PRODH INPP5J NANS SUMO3 PGC FCGR2B AKR7A2 CHUK SLC9A6 GLUL LSP1 RBMXL2 PSMD9 IMMT PPIP5K2 AMT UBXN4 FBXL8 MTA2 GNPAT RIN3 PLLP ATP5PF ZNF253 H3-3A CENPO APCS ENTREP1 RBM5 PRDX1 PCDHB3 CD163 EGLN3 ERBIN COX4I1 COPB1 RND2 DCK RAX INSR CACNG5 FAM50A MARK3 INHA CACNA1D OR10H3 ZMIZ1 RPS4Y1 HCAR3 S1PR2 MDH2 ANKRD53 MAPK9 KCNJ10 MRPS10 CYBC1 MAT2A OMP PDZD7 PTP4A2 RIC3 MRPS35 SYP NDUFV2 CTSZ ACAP2 BST1 VIPR2 PHB2 MYO5A CFDP1 MECR CTSL GSTK1 CXCR4 ACTN4 BLCAP CEP350 ARHGEF6 PDE3B MINK1 TEX13A C11orf21 GJB3 KCNN3 CPVL PIGR UBE4A SPTSSA PFKFB1 IGH GPR22 UBE3A BIRC2 FLVCR2 EFCC1 NPPB PPM1E SYNGR1 EXOSC8 CLEC4M GNG10 ATXN1 GLS2 KLF10 RGS5 SCN4A SSBP3 GRM6 CREG1 LGALS8 ARHGEF15 ETF1 C5orf15 CHRM5 RAB21 UBR5 NID2 EIF4E2 ECEL1 PI4K2A RBX1 GRP RARRES1 RAB3IL1 PDLIM7 VAMP5 TARDBP LAMTOR3 SP3 CRYGC NECTIN1 DLX4 FAXDC2 GGA2 ACTR5 TAOK3 PLP2 ETNK1 DPYSL2 CPB1 APH1A RAP2C PPP2R3C GTF2H1 TNS4 VDAC1 KRT81 HGH1 NFATC1 CEBPZ EIF3L CDC25A BCAM GPR37L1 EDNRB SENP6 ANKMY2 SLC31A2 HAUS5 TNFSF10 MAPK8 IL11RA IL10RB GATM HNRNPH1 SERPINB6 EDEM2 FOXN1 POP4 ATP9B SIGLEC7 PNPLA2 PABPC4 C1orf105 MGAT1 TECTA EPHB6 RNF7 HERC2 NECAB3 GTSE1 RTCA NOS3 A1CF LPAR6 PLXND1 NEUROD4 ARCN1 CCNC USP8 NTAN1 SETX TMOD1 MILR1 SLC38A6 TIMM13 PLAGL2 MID1IP1 MRC1 CKMT2 PRR3 ADM2 NIPA2 TAF11 SPANXC KPNA2 TBCA CCDC28A PSG1 PRRG3 CLN5 GDF9 C6orf120 ZMYM2 UBR7 RAB11FIP1 NR0B2 ABCD3 ARHGAP28 STX16 MED31 RNF144A FZD5 SEMA3F NFIC SRPK3 KRCC1 LUZP4 ZBTB7B TMEM106C ZNF747 PLEKHB2 H2BC21 SH3YL1 CD320 LLGL1 CHPT1 THEMIS2 ZSCAN32 PSME4 GMFB ACSL4 CEP43 TRIM45 KRT86 APOL5 MTSS2 OVGP1 NETO2 PEX5L CASP1 ZNF267 DYRK2 ENO2 EIF4G3 DMC1 TMEM176B SP140L TMEM120B RIT1 THBS4 USP7 DPYD SCCPDH CLDND1 CDX4 ASF1B PPP4R1 CYP2A7 TMEM14B MTF2 BEX1 PHKA2 TP53TG5 REG3A RCE1 SPAG11B LYSET SHOC2 CLK4 ZZZ3 ST6GALNAC5 RBPJ NMRK2 DPP6 CSDC2 GNG11 HSD17B11 GUCA2B PTH1R RNH1 TBXA2R SNX6 NCF4 PHKB GPRC5D PRKAR1A PPIF TM6SF2 PHIP AZIN1 MICU2 FGB TALDO1 SGK3 ITGA10 SHH CEBPB SLC39A2 TXN SCFD1 ACSM2A UGGT1 ASF1A GJB4 IL13 AKT2 RAI1 DCLRE1C FDPS ING2 TNKS2 DDX39B CMPK1 BLVRB UBL3 UBE2K SMURF2 GNB1 TSPOAP1 SEC31B ATP5MJ FURIN RAB1A ELOVL5 HSP90B1 HPSE2 DPY30 PRRC2C TMEM248 HSPB7 RASGRP2 ADSL DCPH1 CHRND UTP3 CADM3 ISYNA1 APMAP SCARA3 CTNNA1 SEC23IP SPOCK1 HSP90AA1 ANKLE2 RDH16 BMP8B FUT3 IGF2 ZNF451 MRPL9 UBE2Q1 NARF HEBP2 KCNK15 TGIF1 TMEM131 ARHGAP26 KCNS3 NSG2 ARGLU1 IFNA1 ATG10 LY96 FUBP3 UROD SERINC5 OTOR SEC24A ABCC5 DCAF6 SNRPN SPMAP2 ME1 PSMB1 POU2F2 DCTD SERBP1 CEMIP FBXO16 ACTL6A NXPE4 GGCX FEM1B TVP23B EIF3M UPK2 UFL1 SYT2 ACSS3 PKLR TXNRD1 SEBOX USP3 SNCG RBM3 MAGEL2 PSMD2 OSBPL8 TNFRSF1B NTN1 PRDX4 KCNG1 ZNF160 CNTNAP1 RALA IL10RA KDM3A N4BP1 CNGA3 EIF3A SLC25A24 THOC7 CNIH4 GPRC5A IFNGR2 NOD2 NSG1 TTLL3 DNMT3A COL6A3 IMPA1 GAGE12B KCNB2 SELENOP LIPC FZD4 PCDHGA1 PEAK1 RAB3A TRAF1 TLR5 HSPE1 NUP133 CSRP1 BAZ1A ARHGEF12 SLC17A1 ULK4 FCGRT ITIH2 PRKAR1B GLRA2 YTHDF3 S1PR4 MAPT FOSL2 NPC2 TBR1 AMHR2 PER1 SEC16A TSPAN13 COL9A2 KTN1 PSMD8 CAT CACNG4 WNT10B VCY SEMA4G IGFALS SLC36A1 BLM PFKP SLC31A1 PCF11 VPREB3 PNPLA4 HNF1B COTL1 MAP3K8 STAB2 LRIF1 TMEM131L CLEC1A RPS11 XYLT1 STXBP3 SHLD2 DUSP6 CCDC47 SMARCA1 MYO1C MDFIC LHX3 PUM2 NAA11 STIM1 KDM5D KCNQ3 GNPTAB TG ZFAND1 ARPC2 ADPRH TSPAN1 HNRNPC FOXC2 IVL GNAT2 OPCML PSG2 GAPVD1 BEST2 KRTAP1-3 SPANXA1 PYCARD RAP2B IL18 SLC25A14 TCF12 CXCL3 NPIPA1 GNAI3 RAN NFIL3 PRR11 HIGD1A CA12 ERBB2 ATP6V0E1 REN TARS1 EPO KCNC3 DLEC1 PSMB7 HAUS7 MARF1 ATP8A2 CDH20 TCF7L2 WASHC3 PCTP F3 DEK DLX5 ITFG2 SDC1 CATSPERG LAMB1 KRT7 CCNG1 TRAPPC8 NUP153 RPS6KA6 MGP WNT1 CBX2 SUMO4 NOL8 MPZ MAPK1IP1L PLEKHA6 KNOP1 PYCR3 MGAT3 DDX3Y DCP2 KCNH1 DISC1 ANPEP TSNAX KIF1C SERPINB1 NEK4 TCERG1 ATG7 GAS7 LRPAP1 PRNP TLE4 SARAF SYDE1 MPP3 HMGB2 PIK3CA TNNT3 UPK1B RER1 MBD2 DNMT1 UBE2D1 LAD1 CYP20A1 DRD4 LAG3 PRSS53 PYHIN1 SLC12A4 ARID4B DAB2 SNAP23 ABCC8 BAAT PRB1 ATP5MC3 USP22 GJD2 EPB42 FNTA ARSB GRK1 MAPK10 RB1 SAT1 RRAGC MBD4 MINPP1 CCL24 GTF2H5 SYNGR4 BNIP3L DMWD FKBP3 SRSF7 NPY2R ADAM12 FOXI1 MAFB BTN3A3 PLPPR1 AOC3 UBE2D4 ACTN2 PGD CDC45 TSPO2 ELF4 LRRC20 CCT8 ANP32A ABAT JTB CFAP70 CYC1 NUP85 DRP2 ATP5F1E ACTN1 CCR1 ADORA1 GJA8 HSPA6 GABRB2 RAD23B CRH CHMP5 MAFF CSH1 LYZ HNRNPA3 PIKFYVE SYK PSMA7 CPNE7 NPAP1 SGSH GCSH TRIM17 PYY RLBP1 CASR NDUFB5 AMBN TAC3 SLC2A14 HOOK2 PIP5K1A TNIP1 ADD3 KRT1 RETREG1 KCNJ15 PRRC2A TFF1 TMEM45A UBA3 HLX CDKL1 PPP2R3A NENF CEP170 ECH1 RRAGD GSK3B RNF114 SPG11 HPD PRKDC RPLP0 HLA-DRB1 AURKC YTHDF2 HOXA4 SH3BGR HBQ1 LILRB4 PRRG2 ATP10B NDUFAB1 MTCL2 CD59 USP19 SLC1A7 RCOR1 SLC22A13 TEF TSNAXIP1 SNRNP200 MMRN2 CHRNE AKT1 PGLYRP4 LARP4 CEACAM1 NT5DC3 TULP2 SERPINA4 HLA-DQA1 CELA3B PCDHGA10 PEDS1 ARHGAP12 NR4A3 PCBP3 SLC22A7 WSB2 EXTL1 CCNH SNRPD3 BCL3 PTPRE TUBA1A ZDHHC17 ICAM1 SLC10A1 RBM4B STX4 RAB6A LYPLA1 RUNX3 PSG6 PRAMEF11 KLF11 SET CRYBB2 ELMO2 MAPK6 GLOD4 LCN2 SIT1 IER5 CD1D SLC30A3 BZW2 SRP14 KRIT1 RNF208 ARHGAP29 C1orf54 VTI1B TUBGCP3 LHX5
Column: 41598_2017_4497_MOESM1_ESM.xls-Sheet1-Gene_Symbol
Caption: respectively (Fig. 1). Full lists of differentially expressed genes are given in Supplemental Table **I**  Supplemental Table I

Paper: PMC5489491
